Source: Rummagene, which extracts columns of genes from supplementary tables. Genes are given as human symbols even where the study used another organism, and not in the table's order.

Genes (317): ACKR1 ACKR3 ADCY9 ADO ADRB1 AFAP1 AHI1 AKR7A3 AKTIP ALDH4A1 ALPK2 ANGPTL4 ANKS1B ANXA1 APH1B APOE ARHGAP15 ARHGEF12 ARMH3 ARPP21 ASAP2 ASB1 ATG13 ATG7 ATOSB ATXN1 BACH2 BAIAP2L1 BCL3 BDH1 BHLHE41 BIN1 BMAL1 BRF1 BTG3 CACNA1C CACNA1I CADM2 CAMK1G CAMTA1 CARF CBX8 CCAR2 CCDC134 CCDC60 CCDC88B CCHCR1 CDH13 CDK2AP1 CDK6 CDON CELF2 CELF4 CFAP61 CHRNA2 CLCN6 CLDN1 CLSTN2 CLU CMIP COL16A1 COMMD8 CPT2 CRYGS CSE1L CSK CSNK1G1 CTNNA2 CTNND2 CUL3 CUL9 CUX1 CYB561D1 CYTH2 DDN DDX6 DGKG DGKI DIPK1A DISC1 DMXL2 DNAJC18 DPP4 DST DSTYK DTNB DUSP10 DUSP26 EFNA1 EFNA5 EMX2 ENOX1 EPC1 ERRFI1 ETFA ETS1 FAM167A FAM53C FAT1 FBN1 FBP1 FBXL17 FBXO31 FES FGD6 FGF14 FMNL2 FNDC3B FOXN3 FOXO6 FOXP1 FRA10AC1 FTO FXN FYB1 FYN GABRB1 GADD45G GAS1 GBA1 GNL3 GPC6 GPR26 GPR61 GRIK1 GRIK3 GRIN2B GRK5 GRM7 GRM8 H2AC14 HACE1 HAP1 HCRTR2 HIP1R HIVEP1 HLA-C HMGN4 HSD17B12 HTRA1 IDH1 IMPA2 IP6K2 IRF8 ISG20 ITGB5 KCNK3 KCP KIRREL3 LDB1 LMAN2L LMX1B LONRF2 LPCAT4 LRPPRC LRRK2 LRRN2 LSP1 LYZL4 MAMSTR MAN2A1 MAP1LC3B MAP2K6 MAPRE2 MAPT MEF2C MEF2D MFHAS1 MINK1 MLANA MSRA MTX1 MYO16 NAA25 NCAM1 NECTIN2 NEGR1 NFASC NMNAT2 NOAZFP NOD2 NOL4L NPM3 NPR3 NRIP1 NRXN1 NSF NT5DC2 ODAPH OSBPL3 OSM PARD6A PAX2 PCNX1 PDZD8 PHACTR1 PHACTR3 PHF21A PHLDB1 PICALM PITPNM2 PLCB1 PLCL1 PLPPR1 PML PMM2 POLR3A PPM1B PPM1F PRAG1 PRDM16 PRKCA PRR14 PSD3 PTBP2 PTCH1 RALGPS1 RASGRP3 REEP5 RGS1 RGS14 RGS17 RHOH RNLS RPP21 RPP25 RPS6KL1 RUNX1 RXRA RYR1 SCGN SCNN1A SELENOO SEMA6D SEZ6L2 SGIP1 SH2B3 SH3GL2 SH3PXD2A SHF SIM2 SLC16A8 SLC25A17 SLC6A16 SLC8A2 SLF2 SMAD1 SMC2 SNCA SNTN SNX29 SOX17 SP4 SPATA13 SPATA32 SPATS2L SPRY2 SRP9 SRPRB SSTR4 ST18 ST3GAL3 STARD13 STARD3 STK32C STN1 STON1 SUPT3H SYNE1 SYNGAP1 SYT14 TAFA2 TAFA5 TBC1D2 TCF4 TEAD1 TECTA THSD7A TLE3 TMEM108 TMEM132E TMEM175 TMEM181 TMOD1 TNRC6A TOMM40 TOX3 TRANK1 TRIM33 TRIM39-RPP21 TRIO TRPM1 TRPM3 TRPS1 TSHZ2 TSHZ3 TSPAN14 TSPAN2 TXNRD2 UBXN2B UNC13D UNC5C UROC1 VWA8 WDR19 WDR82 WSCD1 WWC1 ZBTB16 ZBTB38 ZFYVE28 ZHX3 ZMIZ1 ZNF423 ZNF507 ZNHIT3 ZSWIM6
Column: 42003_2023_5355_MOESM14_ESM.xlsx-Sheet1-Unnamed_8
Caption: in the rat brain (Fig. 4g, h, Supplementary Fig. 4g, h and Supplementary Data **12**)  Supplementary Data 12

Genes (394): ACD ACTB ACYP2 ADCK1 ADCY1 ADCY5 ADCY9 ADRB1 AFAP1 AGBL4 AHI1 AKR7A3 AKTIP ALDH4A1 ALKBH3 ALPK2 AMPD3 ANAPC4 ANGPTL4 ANO4 AP4S1 APH1B APOE AREL1 ARFGAP2 ARHGAP15 ARHGEF12 ARMH3 ARPP21 ARVCF ASAP2 ASB1 ASB4 ASIC2 ATG13 ATG7 ATP2A2 ATXN1 AVIL AVL9 BACE2 BACH2 BAIAP2L2 BCL11B BCL2L1 BCL3 BIN1 BMAL1 BMP2K BRD3 BRF1 C20orf204 C2orf80 CABCOCO1 CACNA1A CACNA1E CACNA1I CACNA2D2 CACNA2D3 CACNB2 CADM2 CAMK1G CAMTA1 CCAR2 CCDC134 CCDC192 CCDC88B CCSER1 CD40 CDC25B CDC42 CDC42EP3 CDH13 CDH2 CDH22 CDH8 CDK2AP1 CDK6 CDON CELF2 CELF4 CFAP61 CHRNA2 CKB CLSTN2 CLU CMIP CNGB3 CNTNAP5 COL16A1 COQ2 COX7A2L CPEB3 CPVL CRB1 CRTAC1 CSDE1 CSE1L CSK CSMD1 CTNNA2 CTNND2 CUL9 CUX1 CYB561D1 CYTH2 DAAM1 DAG1 DBN1 DCC DCDC2 DCLK1 DDN DGKG DGKI DIPK1A DLG2 DNAJA4 DNAJC18 DNM3 DPP4 DPY19L3 DRAM1 DSCAML1 DST DSTYK DTNA DUSP10 EFCAB8 EFNA5 ELP1 ENOX1 EPC1 EPHB2 ERBB4 ERRFI1 ETFA EXD3 EXOC4 FAM120AOS FAM167A FAT1 FBN1 FBXL17 FES FGD6 FGF14 FMNL2 FNDC3B FOXN3 FOXO3 FTO FYB1 FYN GABRB1 GALNT13 GANAB GAS1 GBF1 GDAP1L1 GIGYF2 GNL3 GON4L GPM6A GPR26 GRAMD1B GRIK1 GRIN2B GRK5 GRM7 GRM8 HACD3 HAP1 HAPSTR1 HCRTR2 HDAC9 HDGFL2 HIP1R HIVEP1 HMGA2 HRK IFT54 IMPA2 KCNH3 KCNK3 KIRREL3 KLF9 KTN1 LDB1 LMAN2L LONRF2 LRP4 LRP8 LRRK2 LRRN2 LSP1 LYPD6 LYZL4 MACROD1 MAMSTR MAN2A1 MAP1LC3B MAP2K6 MAP3K14 MAPRE2 MBNL1 MBNL2 MED12L MEF2D MEIS1 METAP1D MFAP3L MINK1 MLF2 MLXIP MMACHC MNT MSI2 MTHFR MYO16 MYO6 NAA25 NAB2 NARS2 NCAM1 NDUFS4 NEGR1 NETO1 NFASC NFIX NMNAT2 NOAZFP NOD2 NOL4L NPR3 NR4A2 NRXN1 NT5C2 NT5DC2 NTRK3 NUAK1 ODAPH OSBPL3 OSM PAK6 PAM PCIF1 PCNX1 PCSK6 PDE2A PEPD PER2 PFAS PFKM PHACTR1 PHACTR2 PHACTR3 PHF21A PHLDB1 PITPNC1 PITPNM2 PLCB1 PLCL1 PMEPA1 PMM2 POLR3A PPP2R2B PRDM16 PRKCA PRKG2 PROSER3 PSD3 PTCH1 PTPRA PTPRD RAB27B RAB29 RAI1 RALGPS1 RASD1 RASGRP3 RBMS1 RC3H2 REEP5 RERE RGL1 RGS16 RGS17 RIT2 RNLS RP1 RPP25 RPS26 RPS6KL1 RXRA RYR1 SCN2A SCNN1A SELENOO SEMA6D SEPTIN3 SERINC5 SESTD1 SETD1A SEZ6L2 SGIP1 SH2B1 SH2D3C SH3GL2 SH3PXD2A SHC4 SHF SIM2 SIPA1 SIPA1L3 SLC16A8 SLC24A4 SLC2A13 SLC39A11 SLC39A8 SLC50A1 SLC8A2 SMAD1 SNCA SND1 SNX29 SORCS3 SPATA2L SPATS2L SPECC1 SRPRB ST18 ST6GAL2 STARD13 STARD3 STK32C STK39 STN1 SUFU SUPT3H SYDE1 SYNE1 SYNGAP1 TAFA2 TAFA5 TBC1D2 TCF4 TDP1 TEAD1 TENM3 TENM4 THSD7A TIAM2 TLE3 TMEM108 TMEM175 TMEM181 TMEM263 TMOD1 TMOD2 TNRC6A TOMM40 TOX3 TPX2 TRIM33 TRIO TRPM3 TRPM6 TRPS1 TSHZ2 TSPAN14 TTC21B TTLL7 UBXN2B UMPS UNC13D UNC5C UROC1 UST VCAN VPS41 WBP1L WDR19 WNT16 WWC1 ZBTB38 ZBTB7B ZDHHC6 ZFAT ZFYVE28 ZHX3 ZMIZ1 ZNF423 ZSWIM6
Column: 42003_2023_5355_MOESM14_ESM.xlsx-Sheet1-Unnamed_9
Caption: in the rat brain (Fig. 4g, h, Supplementary Fig. 4g, h and Supplementary Data **12**)  Supplementary Data 12

Paper: PMC10533900
